Source: Rummagene, which extracts columns of genes from supplementary tables. Genes are given as human symbols even where the study used another organism, and not in the table's order.

Genes (11): ID1, TRRAP, AURKB, PKMYT1, MTOR, RIOK1, CDK2, PLK1, VRK1, CDK1, BUB1B
Column: cbm-17-782.nxml--143B
Caption: **Table 4**  The top 10 significant genes whose knockout induced cell death in 143B, MG63, and U2OS-MTX300 cellsIDTP53RKPLK4PLK1BRD2GAKMTORTRRAPPKMYT1RIOK2MAP3K9

Genes (11): PKMYT1, CDK6, MAST1, NRBP2, TP53RK, PDGFRA, ILK, PTK2, MAPK15, TRRAP, ID1
Column: cbm-17-782.nxml--Unnamed_4
Caption: **Table 4**  The top 10 significant genes whose knockout induced cell death in 143B, MG63, and U2OS-MTX300 cellsIDTP53RKPLK4PLK1BRD2GAKMTORTRRAPPKMYT1RIOK2MAP3K9

Genes (11): BRD2, GAK, RIOK2, TRRAP, MTOR, MAP3K9, ID1, TP53RK, PKMYT1, PLK1, PLK4
Column: cbm-17-782.nxml--Unnamed_8
Caption: **Table 4**  The top 10 significant genes whose knockout induced cell death in 143B, MG63, and U2OS-MTX300 cellsIDTP53RKPLK4PLK1BRD2GAKMTORTRRAPPKMYT1RIOK2MAP3K9

Genes (506): CAMK1, CSNK2A1, EPHA5, NEK5, AKT3, CDK3, TSSK3, STK10, MAP3K1, STKLD1, EIF2AK2, RYK, CDK20, RIOK2, NEK10, CILK1, MAP3K5, PRKD1, MAPKAPK5, PAK3, OBSCN, PAK2, STK39, EIF2AK1, PXK, ROR1, TESK2, MAST3, GSK3B, MAP4K5, FGR, MARK3, TTBK1, CDKL5, KSR1, PRKG1, DAPK3, TSSK4, CAMK2B, CDK2, MAPK11, TEK, EPHB1, PRKCH, TIE1, STK11, CDK1, AKT1, MAP4K3, CSNK1D, CSNK1E, LTK, STK38L, SRPK3, PRKCD, CSNK1G3, MAP4K1, MAPK1, NEK9, EGFR, PRAG1, MYLK4, MAPK14, RET, GRK1, MTOR, EPHA3, ZAP70, RIPK1, SCYL3, LYN, MARK2, MAP3K11, CDK4, CSNK1G2, STK17B, TGFBR1, IRAK3, CLK2, FLT1, MAPKAPK2, CDK16, PRKCG, FES, EPHA7, NLK, EPHA4, HSPB8, EPHB2, CAMK1G, PDIK1L, ANKK1, MAP3K3, MAPK7, LATS1, KDR, VRK3, PLK1, CDK17, SNRK, MAST4, GRK3, CAMK2G, PRKCZ, LRRK2, IKBKE, SGK3, YES1, MAPK9, BRD3, CAMK2A, ILK, TTBK2, MST1R, MYLK3, TLK1, ITK, RIOK1, RPS6KB2, MAP2K4, GUCY2D, CHEK1, HCK, PRKDC, STK4, RPS6KB1, DDR2, PASK, GUCY2C, SGK2, TRPM7, PRKACB, AAK1, CDC7, CDK19, MYO3B, CDK5, MAPK13, WNK4, STK31, EPHA1, SIK3, CLK3, MAP3K9, CAMK1D, OXSR1, MAP4K2, NTRK3, AURKC, LATS2, BMPR1B, NUAK1, MAPKAPK3, CDKL1, TRIM28, SRPK2, PTK2B, PDGFRB, SBK2, ABL2, STK38, CSNK1G1, MAPK6, NEK1, UHMK1, ROS1, TYK2, ULK1, BUB1B, TAF1L, CDK12, STK16, CSF1R, BUB1, CDC42BPG, HIPK2, TRIM24, CDK13, CSNK1A1L, MAP2K3, MARK1, ABL1, HUNK, ALPK2, FYN, WNK2, CDKL3, VRK2, BMP2K, BCR, SPEG, NPR1, TRIM33, PSKH1, LIMK1, ACVR2B, STK32C, ERBB3, LMTK3, PLK3, COQ8B, FASTK, EPHB3, TRIB2, EPHA6, ULK4, DMPK, TEX14, MAPK3, MAP4K4, EIF2AK4, MLKL, PIM2, SIK2, TAF1, GSK3A, ACVR1C, STK32B, RPS6KA5, KIT, ACVRL1, STRADB, ROR2, PDPK1, PHKG2, MKNK1, DYRK1B, RPS6KC1, ROCK2, SRPK1, ARAF, ALK, PDK3, NTRK1, ERN1, STK25, GRK7, NEK6, MAP3K7, EPHB6, EPHA2, PIM1, PTK2, ULK3, PRKACA, MAP3K2, WEE1, MAPK4, IGF1R, STK17A, RSKR, POMK, FGFR2, RIPK2, MAP3K8, HIPK4, ATR, CAMKK1, PKMYT1, MAP3K20, CLK1, LCK, NRBP1, PRKG2, GRK5, PKN2, MAP3K4, NRBP2, CDK7, INSR, ACVR1B, STK24, RPS6KA3, MINK1, CAMKV, LRRK1, FGFR3, STRADA, PKDCC, NEK4, PLK2, PAK1, HIPK3, MAPK12, TEC, PRKX, PDK2, VRK1, CDKL4, CHEK2, JAK2, MASTL, CDK6, LMTK2, SCYL1, MAPK8, PAK5, MAK, ERBB4, PRKD2, MUSK, MAST1, SLK, BCKDK, HASPIN, NTRK2, TAOK3, MOK, IKBKB, CDKL2, DAPK2, LMTK1, TRIO, DYRK3, CAMKK2, GRK2, MAP3K13, DSTYK, PIM3, ROCK1, FER, TGFBR2, NEK11, MAP3K12, CDK8, ALPK1, BRSK1, FLT4, ACVR2A, TRPM6, BRD4, CDK14, STK3, TAOK2, ADCK1, WHR1, DCLK3, CDK11A, STK32A, DYRK4, DCLK1, PAK6, MAPK15, SGK1, MAP2K5, STK26, CAMK2D, GAK, CSNK1A1, CDC42BPA, CLK4, TNK1, DAPK1, CHUK, TTK, PDK1, ERN2, PDGFRA, ATM, ADCK2, GRK4, JAK3, PEAK1, TTN, CAMK4, PRKCE, TLK2, MAP3K10, ACVR1, SMG1, CASK, PIK3R4, PRKD3, AMHR2, MAP3K15, CDK18, FGFR1, KALRN, PRKCI, TNIK, PRKACG, STK36, RPS6KA2, MYLK, ULK2, NEK2, PTK6, MAP2K2, RPS6KL1, RIOK3, WNK1, ERBB2, TSSK6, DDR1, IRAK4, CSNK2A2, PRKAA1, RAF1, TP53RK, STK33, NUAK2, NEK8, EPHA8, RPS6KA6, BRDT, AURKA, MAP3K14, SYK, LIMK2, CDK10, MYLK2, PTK7, FRK, EPHA10, PAK4, MARK4, PRKCB, AURKB, EIF2AK3, MET, BMPR1A, SIK1, IRAK2, PRKCQ, INSRR, TNNI3K, BRAF, STK35, MAST2, MAP2K1, SRC, IRAK1, SCYL2, RNASEL, CSK, TRRAP, PNCK, WNK3, TRIB1, EEF2K, SBK1, BMX, TESK1, PLK4, BTK, FGFR4, RPS6KA4, NEK3, BLK, FLT3, PKN3, ADCK5, JAK1, EPHB4, PKN1, RIPK3, TBCK, PRKAA2, DYRK1A, MKNK2, HIPK1, MATK, MAP2K6, AXL, STK40, TRIB3, TBK1, CDK15, PHKG1, PBK, BRD2, KSR2, STYK1, PDK4, MAP2K7, TXK, PRP4K, TNK2, GRK6, AKT2, BMPR2, MAP3K6, RPS6KA1, COQ8A, BRSK2, ALPK3, MOS, DCLK2, NRK, DYRK2, TYRO3, CDC42BPB, CDK9, NEK7, MERTK, SRMS, NPR2, MAP3K19, TAOK1, MAPK10, RIPK4, MELK, PRKCA, CIT, PINK1, MYO3A
Column: cbm-17-782-s001.xlsx-143B-id; cbm-17-782-s001.xlsx-MG63-id; cbm-17-782-s001.xlsx-U2OS-MTX300-id
Caption: Click here for additional data file

Paper: PMC7476084
